Paper: PMC10270579
Source: Rummagene, which extracts columns of genes from supplementary tables. Genes are given as human symbols even where the study used another organism, and not in the table's order.

Column: pone.0286977.pdf-2-Model
Genes (5): C2 C5 C6 C3 C4A

Column: pone.0286977.pdf-4-Unnamed_0
Genes (9): DIO2 ACKR2 DIO3 C6 C5 C4A C3 C2 MAB21L3
